Paper: PMC7744548
Source: Rummagene, which extracts columns of genes from supplementary tables. Genes are given as human symbols even where the study used another organism, and not in the table's order.

Column: 41598_2020_Article_79181.nxml--Isoforms
Caption: expression. First, we studied the mRNA expression of mucin genes in HPDEC, Capan-1 and BxPC-**3**  mRNA expression of mucin genes in the different pancreatic ductal cell linesMUC1MUC2MUC4MUC5ACMUC5BMUC12MUC13MUC15MUC17MUC19MUC20
Genes (11): MUC1 MUC12 MUC13 MUC15 MUC17 MUC19 MUC2 MUC20 MUC4 MUC5AC MUC5B
